Paper: PMC7953830
Gene lists read by software from the paper's tables and supplementary files (Rummagene). Names were converted to human gene symbols, whatever the organism studied; row order is not kept.

Column: fimmu-12-597761.nxml--Costimulatory_molecules
Caption: diseases, cancer, and infectious diseases (49–51). Costimulatory receptors implicated in DTH are summarized in **Table 1**  Costimulatory molecules involved in delayed-type hypersensitivityCD80, CD86OX40LCD40LCD155CD137L/4-1BBLGITRLHLA-E
Genes (5): CD226 CD28 CD40 TNFRSF18 TNFRSF4
